Paper: PMC4029501
Gene lists read by software from the paper's tables and supplementary files (Rummagene). Names were converted to human gene symbols, whatever the organism studied; row order is not kept.

Column: v1.xml-Table_1-Candidate_gene_s
Genes (24): AFF1 BANK1 CD247 CD44 CD80 CLEC16A DDA1 DDX6 DRAM1 GHR HIP1 NAALADL2 NEGR1 NTNG2 OR4A15 PTTG1 REL SCN10A SLC15A4 SLC1A7 SLC29A3 STAT4 TMC2 TNIP1
